Paper: PMC4724138
Source: Rummagene, which extracts columns of genes from supplementary tables. Genes are given as human symbols even where the study used another organism, and not in the table's order.

Column: 12881_2016_268_MOESM2_ESM.xlsx-Sheet1-Unnamed_2; 12881_2016_268_MOESM3_ESM.xlsx-Sheet1-Unnamed_2
Genes (30): MTIF3, MTCH2, DNAJC27, CDKAL1, FAIM2, SH2B1, KCTD15, PTBP2, LINGO2, BDNF, TNNI3K, NUDT3, PCSK1, OLFM4, FTO, GP2, SEC16B, NEGR1, ETV5, GNPDA2, SDCCAG8, MAP2K5, TMEM18, TFAP2B, MC4R, TMEM160, RPL27A, HOXB5, KLF9, QPCTL

Column: 12881_2016_268_MOESM1_ESM.xlsx-Sheet1-Unnamed_1
Genes (38): CADM2, PRKD1, RPL27A, CDKAL1, LINGO2, FTO, FANCL, KLF9, TNNI3K, NRXN3, NEGR1, GNPDA2, LRP1B, MTCH2, BDNF, OLFM4, TMEM18, MC4R, GP2, DNAJC27, GPRC5B, TMEM160, TFAP2B, SDCCAG8, PCSK1, HOXB5, SEC16B, SH2B1, FAIM2, ZNF608, ETV5, MAP2K5, MTIF3, KCTD15, PTBP2, QPCTL, SLC39A8, NUDT3
